Paper: PMC2912141
Gene lists read by software from the paper's tables and supplementary files (Rummagene). Names were converted to human gene symbols, whatever the organism studied; row order is not kept.

Column: v1.xml-Table_1-Gene
Genes (5): HPRT1 S100A9 IL1B MUC19 TNF
